Paper: PMC12166578 (part 2 of 3)
Gene lists read by software from the paper's tables and supplementary files (Rummagene). Names were converted to human gene symbols, whatever the organism studied; row order is not kept.

Column: 12964_2025_2291_MOESM11_ESM.xlsx-PD_secretome-Ensembl_Gene_ID
Genes (1423): PRDX6, ENOPH1, MAT2B, CSTB, COPZ1, DSTN, GAS6, RECK, PPL, SVEP1, CDK4, PRDX1, TPD52L2, SEPTIN11, ARPC2, FKBP10, MYO5A, SRI, MRC2, MTPN, NNMT, PDIA6, NHSL3, FN1, SORBS2, SUMO3, PPP1CB, TFG, P4HTM, SH3BGRL3, XRCC6, COMT, PBDC1, VTN, CD81, MSN, H6PD, HAGH, GNG12, CCN1, SERPINI1, ACTR2, ANXA6, TPP1, LAMTOR5, PKIG, ADRM1, HGS, SSB, UCHL1, MYH9, WBP2, CSF1, HSPB6, DNPH1, APOC3, HDLBP, PSMD10, HSPG2, DPYSL3, PSMD2, TXNDC12, SNX3, CLEC3B, NIT2, AKR1A1, PLEC, PTMS, SNRPE, AK2, VPS26A, PSMD11, PTMA, AIMP1, UGGT1, IGFBP6, TBC1D22A, MMP3, SDSL, IAH1, PPIL3, SUGT1, TSN, ENO3, QARS1, GALNS, RPL22, TWF2, SERPING1, GSTP1, CMPK1, SDC2, XTBD1, RAB1A, PAFAH1B2, IQGAP1, RPLP0, PCBP2, PRRC1, EHD2, PIN4, MYOC, CRIP1, FKBP9, KRT16, KRT5, CTSA, HDHD2, ADISSP, RBM3, LIN7C, HMGB2, FST, FHL2, PSMC2, EIF4EBP1, DENR, PKM, SNX1, MINDY3, YKT6, PDIA5, TMSB4X, MFAP2, WDR1, SMOC1, LSM1, GALM, USP25, APOH, PGRMC2, HLA-A, RPSA, S100A11, LGALS1, BPNT1, C3, MAGOHB, TPI1, SPTAN1, ENO2, NONO, SNX5, MYL6, TMOD3, LAMB1, SUMO4, VPS29, CKB, FDPS, API5, KTN1, USO1, S100A16, FKBP2, MARCKS, PSPC1, MDH1, PPA1, PLOD1, LOX, HSPA2, CNPY3, PLPBP, PGK1, DNAJC10, SH2D4A, PTGR1, MYLK, GDI1, CDA, ROCK2, ADH5, DAB2, PVR, MESD, BGN, TXNDC5, USP14, AARS1, STIP1, TPP2, P3H1, PRKAR2A, NAE1, FUBP1, TPM1, RTN4, SERPINE1, EIF2B2, JPT1, BDH2, UBE2V2, PEF1, SCRN1, PSMC3, UFC1, HSPBP1, DDX19A, SH3BGRL, HDGF, ACO1, RPL15, EIF4G1, MORC4, OGA, CFL2, WIPF1, GRN, RPLP1, ACTBL2, QNG1, RPE, ILF3, USP5, PDGFRA, PZP, RPL38, GLG1, PRG4, COTL1, GBA1, SMAD4, FAM114A1, ELOC, NUDC, COPS8, ACY1, NFASC, CDH13, ERAP1, PSMD13, NAGK, PEA15, CA2, PSMD6, PRELP, CDC42, PSMD3, TAGLN2, PLIN3, ME1, COL6A2, VWA5A, SERPINF1, RILPL1, CNRIP1, ARSA, HSPB7, AKT1S1, KYAT3, TRNT1, HMGN2, ELAVL1, QSOX1, COPB2, PACSIN3, PSMD4, COL6A3, TNS1, RAB11B, DBNL, KARS1, PDE1C, AP2M1, EIF3G, B4GALT1, RHOA, ATP2B4, PGAM2, ABCE1, NUDCD1, JAG1, BSG, SRP14, HMOX1, GNB1, S100A6, DCUN1D1, CBR1, CALU, HS1BP3, TAX1BP3, DFFA, CCDC43, MTR, FBN2, CRKL, RPL5, PIN1, FLYWCH2, TCEA1, BCAM, PRDX5, RCN3, FBLIM1, G3BP2, CST3, OLFML3, UGDH, RCN1, LRRC47, SERPINB8, RPA3, UBE2M, SNRPD3, CLTB, MGP, POFUT1, ARPC4, PTP4A2, PICALM, HBD, CAMK2D, COPE, PLS3, GNS, NUCB2, FERMT2, PSMD9, TPT1, NUCB1, DDX6, VIM, SMS, PTX3, TNC, SPON2, JPT2, ACLY, RAB2B, COPZ2, AK1, GET3, CTNNA1, PPCS, PNPO, COL11A1, GCLM, CCT6A, PPME1, PIR, DKK3, STIM1, PPM1F, SNX6, PRKAR1A, TRMT112, CRYZL1, C1S, VCP, FABP5, GOLGA3, HNRNPH2, VEGFC, HSP90AB1, LGMN, CTSZ, TUBA1C, EPB41L2, NME1, CALD1, LAMTOR1, BRK1, TLN2, ITGBL1, TBL1XR1, LRP1, RPS19, YWHAG, SNX9, KPNB1, PDCD5, RBP4, RPS3, AKAP12, ITIH3, PCBP1, FKBP7, UBAP2L, IGFBP4, HIKESHI, DCTD, GOSR1, CDK6, HSPA9, PTTG1IP, PAPPA, ALDH9A1, CAPZB, PROCR, RPL29, PPP1CA, RPS21, ARSB, ITGB1, CFH, RBMS1, FABP3, UBA6, RBMX, LRRC59, PCNP, PREP, GPX4, CDH11, POGLUT1, ARPC5, ECM1, CMBL, PPP1CC, NAPA, EEF2, FLNA, DPYSL4, BAG2, VASP, GGACT, POFUT2, LXN, FARSA, H2BC12, GOT1, CHI3L1, TES, HMGB1, AIP, TWF1, SFPQ, TUBB6, NUDT21, MSRB3, NR2C2AP, YWHAZ, LOXL2, FUCA2, CAB39, QDPR, UAP1, PPP1R12A, NHERF2, MELTF, SELENBP1, FKBP3, GPN1, ANGPTL7, PRPS1, FGF1, ATG3, CBR3, CSRP2, ADAMTS1, NENF, PCNA, SSU72, APPL2, UBA3, CHMP4B, LAMA2, ARMC5, RRBP1, TBCD, ANXA11, STAT1, ANKFY1, COL5A2, MAPK1, ACTC1, LTBP3, SELENOM, FLRT2, SETD7, UBA1, EIF4B, CAPZA2, SUMF2, PSMD12, TNFAIP6, SUMO2, XPO1, UBE2N, LTBP2, FUS, IGF2R, MYDGF, GLRX, L3HYPDH, PSMC5, TOM1, CCT5, CUL2, NMT1, CLIC4, RNASET2, MDH2, STAT3, STX7, NUDCD2, YWHAQ, PSMB7, CNDP2, HUWE1, PHPT1, HNRNPM, LMCD1, CYTL1, GSN, SKP1, MFAP5, ESD, GPNMB, RHOC, PPIB, SGCD, STXBP1, AFP, GNPDA1, LRRFIP1, ARFGAP3, LUM, ACTR1A, DYNLL1, MAP1LC3B2, DAP, RPS12, PLXNB2, FMOD, SERPINH1, TPM3, IGF2, EIF4A1, ATP6V1B2, MTAP, CNN3, CCDC124, THBS3, NPR3, TOM1L2, IMPDH2, RAP1B, GDF6, FBLN1, ARPIN, ZNF207, IMPA1, CTNNB1, NUTF2, GBP1, HAPLN1, CAP1, AMPD2, IFITM3, TGFBI, PEBP1, LRPAP1, PLBD2, VPS26C, RBBP4, SERPINB1, DUSP3, KCTD12, UBFD1, DDX17, PITPNB, KATNA1, GPS1, RPS5, PPP2R1A, APEH, GLB1, SUMO1, APOE, PFN2, GNAS, FH, METAP2, OTUB1, NAMPT, CD248, LTF, COL15A1, CAPN1, BPGM, PDCD6IP, ADSS1, CZIB, PSMC1, HIPK1, EEF1G, HNRNPC, CRTAP, VCL, LRRN4CL, LSAMP, IDH1, KRT10, AGFG1, EDF1, ANP32B, NPM1, PPM1A, DNAJC8, GNPTG, ARPC1A, GORASP2, HDGFL3, PTRHD1, VTA1, RPL12, SLC1A5, ACTN1, SEPTIN10, DBI, NUCKS1, PPP3CA, UGP2, PSAT1, COPS2, TUBB4A, HSPA8, CAPZA1, REXO2, XPNPEP1, SYNCRIP, GPC6, CPQ, LTBP1, VBP1, RIC8A, NIT1, PCOLCE2, EML2, SOD1, UBE2L3, PA2G4, CHMP5, CNPY2, CSRP1, ACP1, ACOT7, G6PD, EIF1B, RCN2, BKGD, PACSIN2, NPC2, ARHGDIA, CPXM2, SYNC, PSMB6, CCT2, SLK, AHSA1, AHNAK2, PRDX2, PXN, HAPLN3, MOB1B, SNTB1, OSTF1, PRMT5, CEMIP, TBC1D13, HNRNPDL, TXNRD1, RACK1, MOCS2, UBA5, FBXO2, HARS1, NANS, ANG, CNOT12, CAPS, PALM2AKAP2, PEX19, PDLIM7, NPLOC4, YAP1, EZR, PATJ, ADSL, CLTA, HNRNPAB, COL1A1, ANPEP, FABP4, LZTFL1, PDIA3, GSPT1, PRCP, BLVRA, PSMF1, CTH, MT1X, EIF3H, CAPN2, DDI2, RAB5C, DAG1, RPS27, AKR1C2, PXDN, RBBP9, STAT6, MAN2B2, SPAG9, MANF, GMPS, PRDX4, ANXA5, EFTUD2, PAICS, CORO1B, AHNAK, ADSS2, EWSR1, CAVIN1, DIABLO, NAGLU, CPA4, SEC22B, SRP9, CACYBP, LIMA1, LSM3, PCOLCE, SDCBP, PRKCSH, MAPK1IP1L, SNRPF, CHID1, RNPEP, GPI, LZIC, DAZAP1, PTBP1, ACTR3, RARS1, ABRACL, CCS, GFPT1, GALNT1, PDIA4, ATOX1, HNRNPD, SFRP4, CCDC25, EIF2S1, SIRPA, C2CD4B, GDI2, ITGB5, NPEPPS, PGD, IRGQ, ERP44, PLPP3, COMP, PITHD1, ATP6V1G1, RAB1B, LPP, GBP2, USP15, COPS3, TRIP6, ARFGAP2, BORCS7, YBX3, HEXA, ABHD14B, ACAT2, MFGE8, STAM, HNMT, AKR1C1, THY1, VPS35, TMSB10, PSME3, TXNL1, TUBB2B, SDF2L1, TUBB2A, TMA7, HSPA4, STAMBP, AP2A1, HSPE1, AKR7A2, HNRNPA1, PDCD10, FKBP4, CCN5, ENSA, EIF6, AP1B1, COX6B1, CTSL, BAG3, UROD, P4HA2, GOPC, HMGA1, ERO1A, MYL12B, ASNS, RUVBL1, RAD21, GAPDH, NME2, EIF4A2, RBM8A, CD59, LSM5, DNAJA2, DIDO1, CCN3, TNFAIP8, EFNA5, STRAP, RPS11, KIF5B, CAND1, GARS1, CUL4B, TBCA, YARS1, SWAP70, CA12, ARPC3, ENPP2, COLGALT1, LGALS3, GLUL, RBBP7, PMM2, CLU, ITIH2, SGTA, RPL30, PLCD1, ERP29, OPLAH, STC2, CD14, BAX, CASP7, PRNP, COL14A1, THBS1, CCN2, SERPINA3, CP, EFHD2, PFKL, OAF, PDLIM4, EIF2A, COPA, TRIR, RUVBL2, MAP4, TIGAR, AGL, HNRNPUL1, EPRS1, G3BP1, LAMA4, PSPH, RANBP1, PYM1, LAMC1, PITPNA, HNRNPF, PDXK, FASN, BROX, NT5C, MBNL1, SND1, GCLC, PLTP, ATP6V1A, MAP1B, DPYSL2, MEAK7, DNAJB1, CYRIB, ACBD3, EIF3A, CAPRIN1, ENAH, GRB2, CLSTN1, DCTN2, MAPRE1, HNRNPA3, AKR1B1, DOK1, CDV3, PLOD2, TNPO1, EFEMP1, RAPH1, DBN1, GNB4, PARK7, PPP2CB, SEPHS1, TKT, SPARC, SPTBN1, ALB, PIP4K2A, RTCB, CCT4, NQO2, AP2B1, GDF15, C11orf58, ABI1, MAP2K1, RPL8, HMGN3, MAN2B1, CTSD, FBN1, PSMD5, NUDT9, CD44, HSP90AA1, DYNLRB1, PGM5, EPB41L1, KRT9, TIA1, PDLIM5, COL6A1, NUDT2, HPRT1, NAP1L1, PPP1R14C, SCFD1, ILF2, CBX3, SCRG1, VAMP3, COPB1, PYGL, PLXDC2, SMPD1, UBE2K, GPC1, HTRA1, DCN, VAT1, ALDH3A1, ACAN, BST1, EIF2S3, CLMP, ABI3BP, PROS1, MTDH, SOD3, LYPLA1, TIMP2, SH3GL1, LTA4H, FSCN1, LAYN, MXRA5, BTF3L4, RPRD1B, SERBP1, PPP1R2, APPL1, LDHB, RPL23A, PFKP, GGH, NUDT5, TRIP10, RAD23B, COL5A1, TPM4, POGLUT3, CRIM1, KRT14, RPS20, POTEE, ISOC1, NAXE, MAPK3, DCTN3, PUF60, YTHDF3, NDNF, STMN1, LSM7, PABPC1, GBE1, CBX1, ANXA7, PTPN11, LMO7, S100A13, ADI1, SYNM, FLNB, YWHAH, KIF7, PPID, EHD1, ASL, DDB1, IGFBP2, CARM1, CEP131, SNRPB, P4HA1, PRDX3, AKR1C3, COL2A1, EEA1, PEPD, NIBAN2, CCDC50, THBS2, SEC13, DNAJB11, GSTO1, TBCB, IGFBP7, SCOC, PRSS23, PFDN1, BABAM2, MIF4GD, GPX7, ISG15, SCG2, SRM, SARS1, TTC1, PFN1, RAC1, HSPA5, C11orf68, BID, CDKN2C, SORD, DYNLL2, HMGN1, UBQLN1, GMFB, DTD1, COPS4, PPP1R7, TWSG1, BMPER, HK1, LAMP1, DNASE2, TUBA4A, PGLS, LSM12, FUCA1, GC, FHL1, RAB21, HNRNPH3, TCP1, THUMPD1, DNPEP, IGFBP5, PPP5C, ITGAV, DDX1, CRYAB, KHDRBS1, PTK7, GMDS, SERPINE2, RAB10, PURA, THOP1, TYMP, GM2A, H2AX, MMP2, SCRN2, RAP1GDS1, EIF1AY, COMMD6, EPDR1, SET, PAK2, MAT2A, CNPY4, UBA2, MT2A, MT1E, SIL1, PTN, EPN1, UTRN, UBE2L6, ANXA1, TSNAX, CCT7, KAZALD1, ANXA4, ARCN1, MVP, SBDS, GNG5, AHSG, COPS5, ADM, VCAM1, YBX1, PTGES3, UBE2I, CAPG, ACP2, BLVRB, CRK, SERPINB6, EMILIN1, WARS1, KRT2, RANBP3, CRIP2, ADIRF, CCT6B, NCKAP1, SEPTIN9, PGM3, GUK1, EMD, GNPNAT1, RDX, NQO1, NARS1, FLNC, PODN, EEF1A1, GYG1, AP2S1, CNBP, RO60, RPL11, ARHGAP1, HERC4, PSMC6, PDLIM2, COPG1, HEBP2, SEPTIN2, NHERF1, COL12A1, ERH, SERPINB9, NT5E, MYL9, MMP14, ADK, BZW1, AP1G1, RPLP2, FSTL1, GLOD4, EIF4E, HNRNPK, NUCLEOLIN, BCAT1, SAE1, TUBB4B, C1orf198, EIF2B1, LOXL3, TAGLN, ARF3, GALNT2, TXN, SDC4, RPS28, NIF3L1, LAMB2, TIPRL, PGAM1, NEGR1, PCLO, HNRNPA2B1, SNRPA, AIDA, ASS1, CCT3, A2M, GAMT, DYNC1LI2, UBE2V1, SHROOM3, DARS1, PTPA, GLRX3, EEF1E1, PSMD14, CYFIP2, CFL1, CDC37, AHCY, CD9, DNM1L, PCMT1, CTBS, TARS1, S100A4, CRYL1, COL16A1, NAGA, GMPPB, TXNDC17, SORBS3, DPP7, FAM3C, PLP2, TPD52L1, DLG1, ADAMTSL1, HSP90B1, KRT1, HINT1, LASP1, COL4A2, LYPLA2, CALR, TKFC, TALDO1, SEC24C, CIRBP, EIF3I, IPO5, SPOCK1, SRSF3, SHROOM2, STC1, TIMCC, FBLN2, SEC31A, OLA1, GRHPR, SH3BP2, PDAP1, ARPC5L, ALDOA, IGFBP1, MXRA8, COL1A2, ADPRS, PALLD, APRT, DYNC1H1, LMNA, FKBP1A, SERF2, AEBP1, SEPTIN7, IFI35, TLN1, ARPC1B, SMYD5, TJAP1, SNRNP70, NSFL1C, PPP2R5D, CSE1L, UCHL3, CSPG4, LAP3, LBH, ADH1B, AAMDC, ST13, NUPR1, SNCG, NDRG1, HPX, EIF4EBP2, ENO1, PSAP, PHGDH, TIMP1, VPS26B, FBLN5, ATIC, PGP, PDE5A, DDAH1, EDIL3, GSTM3, CTPS1, PFDN2, ALAD, SSC5D, PSMA1, LANCL1, MPI, CCDC80, COPS7A, ANXA2, ACTL6A, PAXX, CALM1, GGCT, COL3A1, GOLM1, PLD3, CCDC6, RBX1, FN3KRP, NLGN1, RAB7A, P4HB, ELOB, GFRA1, HSPB1, WDFY1, C1orf21, CRYZ, CORO1C, MSMP, PPP1R14B, NID2, PLA2G15, PSMD7, OPTN, TUBB3, ESM1, QPCT, CAP2, PURB, TP53I3, EIF3J, GLO1, RAN, YWHAB, TRIM28, IST1, HRNR, NT5C2, KHSRP, NID1, SF1, BANF1, VCAN, COL4A1, SHFL, RECQL, FNDC1, PAWR, RNASE4, IGFBP3, HEXB, SNX12, PGM1, MYOF, S100A10, ALDOC, SEC24D, KRT6C, SGCE, CAVIN3, UBE2D3, SNX2, PSMD1, EFEMP2, PLOD3, PAMR1, EIF4H, ALCAM, TINAGL1, DPP3, SGTB, PYGB, DPP9, HNRNPU, PPIC, BASP1, PAFAH1B1, PGM2, SEC23A, HSPH1, MEGF6, SARNP, TCEAL3, FTL, PPIA, CNN2, PLEKHG4B, IGBP1, PPP2R1B, ACTB, RABGGTB, PAPSS2, RSU1, PPIL1, CHI3L2, CLTC, ETF1, AASDHPPT, AP1M1, ATRN, CPPED1, SERPINA1, HEBP1, TPM2, CD109, UFM1, GANAB

Column: 12964_2025_2291_MOESM11_ESM.xlsx-PD_secretome-Gene_Symbol
Genes (1497): LMNA, USP15, RPS2, HDLBP, COPA, COPG1, FST, ASNS, PRG4, PLA2G15, PPP2CB, ANXA7, NUDT2, RPL12, ELAVL1, ADPRS, PLD3, TXNDC5, EZR, PPIC, PRKACA, ADAMTSL1, ATG3, NR2C2AP, BDH2, YBX3, PRNP, AARS1, PSMD2, PSMD13, ACLY, CNN2, ACBD3, CSE1L, TOM1, HSPH1, PFDN2, CCDC50, IMPA1, TRIP6, SNRPE, ABHD14B, AGL, CEMIP, MMP2, BLVRA, COL15A1, AP1G1, GRB2, ANP32B, PPIL1, OTUB1, NT5E, GNS, PREP, EIF1AY, HARS1, GDF6, STAT6, OGN, EIF3H, PDLIM5, NUDCD1, PCLO, SNCG, SCFD1, ARPC1B, HIKESHI, FN1, BKGD, STAT1, IMPDH2, ARPC4, CTIF, MT2A, LMO7, RANBP1, PCBP2, PHPT1, PSME3, ERP44, CNRIP1, JPT2, FAM3C, PSMD10, PLOD2, EFHD2, KRT1, CHI3L2, ARFGAP2, AKR1C3, DNAJB1, NUDT9, PZP, COPE, THBS2, VWA5A, ACP2, LIMA1, COPB1, AP1M1, QPCT, ATP6V1B2, HPX, RO60, CAP1, CACYBP, DDTL, ILF3, TMOD3, TUBB4B, TXNL1, SERPINE2, CFB, PLP2, VEGFC, PEA15, GMPS, NUDT5, SBDS, TAGLN, TPI1, DDX17, CSRP2, ECM2, CAMK2D, SYNC, RAP1B, ALDOA, ARHGDIA, LTBP2, GOPC, NMT1, TCEA1, ADM, KRT2, LGALS3, CAVIN1, EHD1, IGFBP1, H2AX, PSMC4, GPX4, SNX12, CDK4, EIF2S1, TNS1, HNMT, GPI, CTSB, CYRIB, SERPING1, EIF4H, S100A10, TBCD, ZYX, GET3, COL6A2, PSPC1, SVEP1, SFPQ, PLPP3, CD44, RPS5, HMGN2, LDHA, GPC1, PTBP1, S100A11, SERPINB1, IFITM3, HSPE1, ANXA2, LTBP1, PFKP, GBA1, GAA, PPP1CB, SCRG1, RPE, SCOC, SMYD5, EFTUD2, KRT10, DDX1, HIPK1, PPL, SERPINE1, RBMX, PGM1, FHL2, MYLK, NHSL3, XRCC6, PACSIN2, RAD23B, GM2A, PRELP, PICALM, YWHAE, PPP1R7, PPP2R5D, ST13, COL3A1, BPGM, SNRPA, RPL30, COX6B1, BROX, USP25, XPO1, PAPPA, EPB41L2, ARF3, PSME1, CRYAB, P4HB, CYTL1, SHROOM2, CAPZB, PDCD6IP, GGH, RPS20, P3H1, ACTB, GNG5, QNG1, TOLLIP, SH3BGRL, ME1, PIR, RTCB, FKBP1A, GSTP1, IST1, DDX6, AHNAK, COL2A1, DYNC1LI2, ETF1, CFL2, TYMP, HMGB2, SPON2, EFNA5, IGFBP4, MANF, VCL, NUDT21, RAD21, CARS1, CNPY3, DPP9, RIC8A, NUCB2, RRBP1, EEF1A1, DARS1, MGP, SOD1, PLS3, SYNM, RAB1B, PDE5A, RAC1, REXO2, PEPD, CCN3, UBE2M, CKB, CHMP5, LZTFL1, CHMP4B, AHSA1, FKBP10, CNPY4, ENPP2, COL1A1, HTRA1, HSP90AB1, FKBP7, LMCD1, MBNL1, CCT6B, KRT14, MYO5A, STC2, CCDC80, NME1, IGBP1, NUDCD2, CBR3, PGD, IDH1, RECK, NAMPT, MSN, CHID1, PPP2R1B, NANS, CUL2, COMT, NAGLU, PROCR, PCOLCE2, RBP4, CYFIP2, ADSS2, MAP1B, PDLIM7, SSU72, MMP3, DYNLL2, CA2, LASP1, C11orf68, ACAN, COL6A3, VAT1, PODN, GNAS, THBS1, DOK1, MSMP, RILPL1, CCDC25, C2CD4B, ANXA6, VPS26A, NONO, BAG2, PTK7, LOXL3, LRRN4CL, TXN, PSMC6, EEF1E1, EEA1, YWHAH, STAM, LANCL1, PLPBP, ATP5IF1, H2BC12, SGTB, CLSTN1, LSM7, COL4A2, COPS7A, CRYL1, ANXA1, KPNB1, PAFAH1B2, PDIA6, SNX5, DDAH1, BAG3, HYOU1, CBR1, RAB10, POFUT2, CTNNB1, UBE2K, YWHAQ, KRT9, DCN, COL6A1, ERO1A, ADH5, APOC3, HEXB, CMBL, TARS1, ARPC5, NAE1, PEBP1, RPS19, LDHB, PSMD11, NDNF, MEAK7, DFFA, HDGF, S100A6, ANXA5, ATIC, PTTG1IP, MFGE8, TTC1, KRT5, SRP9, PYGL, MAP2K1, C1orf21, PSMC3, P4HA1, EIF4EBP2, PPA1, EIF2B1, CCT5, PAMR1, TUBB, RPL29, HPRT1, SMOC1, CEP131, UTRN, CAPN2, MXRA5, SCRN2, SGCD, SH2D4A, MFAP2, HSPG2, SERPINB6, VARS1, PGK1, FLRT2, HSPB1, PMM2, NPC2, DCTN2, RBMS1, RBBP4, DPP3, NAGA, BZW1, KRT16, NPLOC4, LAMB2, H6PD, NID2, NSFL1C, MAPRE1, MYL6, COPS8, RPL5, FH, HDHD2, RCN3, RAPH1, TKFC, PRDX4, PPP1R18, MEGF6, PTGR1, TPP1, TMSB4X, ANGPTL7, LOX, GNPTG, ERP29, TSNAX, DTD1, NIT2, VASP, PRDX3, TPM1, HAPLN1, NUCKS1, GANAB, TIMP2, PRKAR1A, ARCN1, KAZALD1, ALAD, ACO1, XTBD1, COPS5, BID, CD14, TUBB2A, S100A13, MOB1B, AKR7A2, TPM2, TSN, RPSA, EIF4A2, ANKFY1, GGCT, NHERF1, AIP, RABGGTB, VBP1, STAT3, SDSL, SERF2, APPL1, EIF4G1, CD81, TRIM28, TXNRD1, RUVBL1, TBL1XR1, ADISSP, DCTD, OSTF1, TMSB10, PGRMC2, YBX1, GALNT2, LZIC, CZIB, SF1, ARPC3, FSTL1, HMGN3, GMDS, KATNA1, COL14A1, XPNPEP1, PRKAR2A, NIBAN2, CD99, APEX1, PURA, ARHGAP1, SDF4, GDI2, DNASE2, LTA4H, PRPS1, MELTF, ABI3BP, ACTL6A, ISOC1, DENR, FARSA, TGFBI, SEPTIN11, CCT7, OGA, TES, LAMC1, YARS1, MYDGF, PURB, P4HA2, UCHL3, OMD, PTGES3, RABGGTA, SH3BP2, VTA1, ITGBL1, BABAM2, CARM1, PPM1A, SNX6, SERPINB8, LSM12, SNRPF, FN3KRP, S100A16, S100A4, CFH, ACOT7, PCNP, PFDN6, PNP, TINAGL1, SRP14, AK2, RAB7A, UBAP2L, DNAJA2, IGF2R, PFDN1, ACTN4, PDCD5, PPP2R1A, CST3, TOM1L2, LSM3, TUBB6, DKK3, TPP2, PSMD6, HNRNPH2, EEF2, RPLP1, CD59, TUBA1C, CTTN, PDCD10, PTPA, USO1, SDC2, DSTN, CHI3L1, MSRB3, TNFAIP6, SETD7, SMAD4, PPP1R14C, BASP1, EPDR1, GFPT1, UBE2N, HSP90AA1, NCKAP1, SRI, EIF5A, VPS26C, THUMPD1, MAPK1, FABP4, CPPED1, SEC13, PLIN3, USP5, DDB1, GMPPB, PTRHD1, IQGAP1, CNBP, ALYREF, OAF, SUMO3, PGP, CALD1, GARS1, AIDA, CCN1, PSMA1, SEC24D, SEC23A, FLNC, CTSZ, ESD, LRRC59, THBS3, PPME1, UBA6, PLEC, EIF3I, LBH, AHCY, PLTP, GBP1, SPTBN1, HMOX1, EMILIN1, RPLP0, UBE2D3, CLTB, APOH, ALB, ACTG1, RPL15, TPM3, MDH1, PACSIN3, HNRNPC, ACTBL2, NUCB1, CNOT12, PKM, WDR1, WDFY1, CLIC1, PDIA4, CD109, TPM4, CTBS, LRPAP1, TJAP1, G3BP2, PPM1F, TNXB, HNRNPK, PKIG, ANXA11, DCUN1D1, ERAP1, MYH9, GLOD4, B4GALT1, PGAM2, TUBB4A, PDIA5, LAMA4, HMGB1, GLRX, RPS18, CRIP1, YWHAG, PATJ, LAP3, PTPN11, BCAM, GYG1, UBFD1, KRT6C, FBLN2, PAPSS2, ATP6V1G1, PPP1CC, NPR3, VTN, LUM, ITIH2, C1R, PSMD9, MAN2B1, FUS, RCN2, MASP1, CD248, TIGAR, ARPC2, MIF4GD, EHD2, HNRNPH3, SIRPA, GSTT1, MYOF, PSAP, SWAP70, PITPNB, EIF6, STAMBP, UFC1, FUCA2, SARNP, MFAP5, PLOD1, ARSA, COL5A1, HSPA5, EFEMP1, SNX9, PFKL, GLG1, CLEC3B, YAP1, RPRD1B, SCRN1, ADIRF, SNRNP70, AHNAK2, SELENBP1, LSAMP, EIF2B2, BORCS7, GNPNAT1, VPS29, PPIB, PPIL3, CASP7, FHL1, EEF1B2, MAN2B2, MAGOHB, IGFBP7, AAMDC, ARFGAP3, SERPINA1, NHERF2, EIF3A, UBA1, SPAG9, GALNS, THOP1, PSMB7, GUK1, SEPTIN7, DNPH1, DIABLO, EWSR1, DYNC1I2, DIDO1, FMOD, UBA3, SERPINF2, BSG, ANXA4, PNPO, GC, HNRNPD, UBE2V2, HNRNPL, NUPR1, GALNT1, CALU, TLN2, DNAJB11, SGTA, MAT2A, OLFML3, RPS11, TUBB2B, YTHDF3, APRT, CAST, RAB2B, CAPS, PPP1R11, COMMD6, GPX7, IAH1, ENOPH1, SH3GL1, CPQ, RBBP7, FDPS, HSPA8, SUMO1, FBN2, STRAP, MINDY3, KIF5B, GAS6, IGF2, JPT1, DAB2, PPP1CA, SGCE, EEF1D, PRDX6, HSPBP1, CSF1, CDK6, COPB2, VAMP3, IGFBP5, PSPH, CAP2, PSMD7, SDC4, FLYWCH2, CORO1B, PGM3, GNPDA1, MIF, LRP1, FBLN5, STC1, RSU1, PGM2, GSTM3, ENO1, HSPB6, FBLIM1, CD9, SEPHS1, C1orf198, PTMA, FKBP4, OPLAH, RAP1GDS1, ZNF207, ACTN1, DPYSL3, NLGN1, PDAP1, EIF4E, ATOX1, TIPRL, SLK, TNFAIP8, SAE1, SNTB1, HNRNPAB, CAPRIN1, AKT1S1, PSMD5, NT5C2, KHDRBS1, PXN, HSPB7, LOXL2, ACP1, EPRS1, ASMTL, ELOC, C4A, LAMP1, AGFG1, GREM1, HDGFL3, NEGR1, RPL23A, DDAH2, RPS28, CCN5, PABPC1, TXNDC17, TRMT112, CAPG, HSPA1B, RBBP9, PPP1R2, TCP1, CLU, HGS, CRIM1, NTAN1, CAPZA1, PDE1C, SRM, NDRG1, NIF3L1, SOD3, SPTAN1, ACTR3, SPOCK1, BGN, LSM1, DUSP3, PALM2AKAP2, RBM3, CA12, RNPEP, CAPN1, NAXE, PCMT1, AKR1C2, PCNA, GCLM, RPS21, WBP2, CDC37, RAB11B, P4HTM, CDC42, DNAJC10, FBLN1, FBN1, L3HYPDH, RPS12, EIF3J, TXNDC12, PTP4A2, GMPR2, EPB41L1, THY1, EDIL3, PRCP, PSMD4, ALDH3A1, PBDC1, RPL8, KTN1, CCT4, LGALS1, GDF15, NME2, DAZAP1, LIN7C, UGDH, GRHPR, DYNLL1, TAX1BP3, FKBP2, CCT2, PEX19, GPN1, COPS2, UAP1, GOLM1, ACTC1, PPP5C, ASS1, MVP, CRK, PSMF1, BMPER, NIT1, FABP5, CRTAP, DNPEP, COL4A1, HMGA1, CCT3, HNRNPU, ARPC1A, RPL22, POFUT1, CBX3, IGFBP3, CNN3, PPIA, PCBP1, TNC, GNB1, ITGB5, AFP, SEPTIN2, WARS1, LGMN, DCTN3, SIL1, ENAH, ENSA, TPD52L2, NUDC, COL1A2, COL16A1, IGFBP6, VCAN, DYNC1H1, TUBA4A, ITGAV, FLNA, PIP4K2A, PSMC5, HERC4, MYL9, METAP2, PSMD14, FBXO2, CRYZL1, RPS3A, PPP3CA, PLOD3, PRMT5, RPL7A, CNDP2, LAMTOR1, NQO1, TPD52L1, COLGALT1, NAP1L4, PPID, HS1BP3, BCAT1, MESD, PLXNB2, DDX19A, SMS, FAM114A1, EML2, G6PD, IPO5, COPS3, CRKL, HEBP2, ADRM1, TBCB, AP2S1, CUL4B, HNRNPA1, BAX, ADSS1, MAP1LC3B2, HLA-A, SORBS2, PSMC1, RTN4, LXN, GGACT, MORC4, UBA2, PSMD3, COL5A2, CAPZA2, SORD, PITPNA, BRK1, OPTN, ARSB, SRSF3, CTSL, ADH1B, NQO2, PRDX1, COL12A1, PAWR, ELOB, SARS1, ATP6V1A, PALLD, B2M, CCT6A, FABP3, ACY1, IFI35, TBC1D22A, HRNR, CAVIN3, ROCK2, LYPLA1, AMPD2, ITIH3, FASN, CSTB, CPA4, TIA1, APEH, CDKN2C, HAPLN3, NAP1L1, PITHD1, PTMS, AKAP12, EIF3G, PXDN, KIF7, AK1, DNAJC8, HNRNPA2B1, TRIP10, CTSD, DDI2, YWHAZ, PIN4, C3, VPS26B, GSDMD, ITGB1, HNRNPDL, BANF1, RAB1A, IRGQ, ABRACL, ILF2, CFL1, MCRIP1, CIRBP, ADSL, FKBP3, RUVBL2, COMP, ACAP1, NUCLEOLIN, EIF4B, PPP1R12A, MAP4, GLB1, RAB5C, AKR1B1, HK1, PYGB, RAN, DBNL, RHOC, PRSS23, VPS35, MOCS2, PLBD2, CNPY2, UBE2L3, PPP1R14B, ISG15, NFASC, PGAM1, AP2A1, KYAT3, HBD, RPS27, FERMT2, PDGFRA, PAICS, UGP2, NAPA, MARCKS, AP2M1, QSOX1, POTEE, CBX1, EIF4EBP1, A2M, AHSG, YWHAB, PTN, GSTO1, ALDOC, ENO3, GAMT, HSP90B1, POGLUT1, LTBP3, NT5C, GLRX3, PRDX5, RPS3, UBE2V1, SHROOM3, UBQLN1, CTSA, SEC31A, QDPR, ADAMTS1, HNRNPUL1, POGLUT3, MAPK3, LRRFIP1, VIM, ASL, AIMP1, CCDC6, ECM1, DPP7, GOT1, PEF1, ALCAM, SNX3, RACK1, DBI, SNX2, ISLR, PRDX2, ACTR1A, SMPD1, DAG1, CSPG4, PA2G4, UBE2I, SERPINB9, LAMB1, ALDH9A1, FLNB, UCHL1, CTPS1, SNRPD3, PSME2, NID1, SERPINH1, DLG1, ANG, SUMF2, PAK2, JAG1, GSPT1, WIPF1, BST1, SNX1, CDA, PTX3, PDXK, SSB, STX7, TRNT1, HSPA9, HUWE1, CCT8, RCN1, LYPLA2, CLMP, FUCA1, ATRN, GAPDH, ACAT2, HEXA, SHFL, ABI1, IGFBP2, TBC1D13, SERBP1, MAT2B, GON7, PPCS, RPS17, CTH, SFRP4, SUMO4, SDCBP, TAGLN2, TKT, PROS1, MTPN, PDIA3, CRYZ, BPNT1, GCLC, HMGN1, SEPTIN9, PAFAH1B1, GFUS, SERPINI1, GRN, PFN2, STIP1, GNG12, RBX1, GSN, FUBP1, MTDH, APOE, RDX, RNH1, TWF2, SEC22B, CDH11, SUMO2, BLVRB, CDV3, SEC24C, USP14, MRC2, CP, RHOA, CAB39, SERPINA3, RPL11, PAXX, KCTD12, MTAP, AP2B1, PYM1, NPM1, HNRNPF, TPT1, PGLS, RANBP3, HSPA4, COPZ2, COTL1, PSMB6, CDH13, TWSG1, SYNCRIP, TFG, TNPO1, CCDC43, LAMTOR5, NEDD8, PDLIM2, PRRC1, GBP2, MYL12B, DPYSL4, STIM1, MYOC, COPS4, GPS1, HINT1, PHGDH, SND1, TIMP1, NENF, OLA1, PSMC2, KHSRP, SH3BGRL3, EPN1, LTF, VCP, CLIC4, ANPEP, SEPTIN10, PCOLCE, CORO1C, LPP, EIF4A1, TMA7, FSCN1, RAB21, RNASET2, CLTA, NARS1, EEF1G, ADI1, HSPA2, STXBP1, GALM, RPLP2, SERPINF1, GLO1, PLXDC2, FTL, EFEMP2, DPYSL2, CPXM2, SNRPB, MT1X, QARS1, RBM8A, EDF1, SET, RPL38, ARPC5L, TALDO1, PRKCSH, GLUL, CALR, ADK, VCAM1, ATP2B4, TLN1, PIN1, HNRNPH1, GOLGA3, PARK7, AKR1A1, MT1E, GNB4, SUGT1, CSRP1, HEBP1, NPEPPS, ABCE1, GFRA1, PSMD1, HNRNPA3, AEBP1, FGF1, NUTF2, TUBB3, CRIP2, TAF15, HAGH, AKR1C1, CMPK1, UFM1, PVR, GPC6, UBA5, MMP14, SDF2L1, VASN, GPNMB, TIMCC, YKT6, PLCD1, NAGK, RNASE4, UGGT1, EIF2A, CLTC, CCS, CCN2, PLEKHG4B, MXRA8, ENO2, COL11A1, DNM1L, AASDHPPT, NNMT, ACTR2, CCDC124, UBE2L6, EIF2S3, DDX39B, TWF1, UROD, MPI, COPZ1, MAPK1IP1L, EMD, SLC1A5, SSC5D, GMFB, LAMA2, EIF1B, SPARC, RARS1, GBE1, PSAT1, PGM5, AP1B1, DAP, GORASP2, ERH, SELENOM, TRIR, NBL1, PDLIM4, LAYN, MTR, C1S, SKP1, ARMC5, BTF3L4, APPL2, RPA3, KARS1, FNDC1, NECAP2, TCEAL3, CTNNA1, DBN1, GOSR1, GDI1, FKBP9, MDH2, CALM1, DYNLRB1, ARPIN, PUF60, SORBS3, CAND1, LSM5, PSMD12, ESM1, SCG2, LRRC47, TP53I3, API5, HNRNPM, PFN1, G3BP1, RECQL, STMN1, TBCA
